Gene lists read by software from the paper's tables and supplementary files (Rummagene). Names were converted to human gene symbols, whatever the organism studied; row order is not kept.

Genes (24): ATG9A, CLPTM1, CLPTM1L, COX18, EMC1, MPDU1, MTCH2, OXA1L, PLSCR1, PLSCR2, PLSCR3, RFT1, SEC61A1, SERINC3, SLC66A2, TIMM17A, TIMM22, TIMM23, TMEM170A, TMEM41A, TMEM41B, VDAC2, VMP1, XKR8
Column: JEX2-5-e70197-s001.xlsx-Table_S11-Scramblase_genes-Unnamed_2

Paper: PMC13739764
